Paper: PMC7607152
Source: Rummagene, which extracts columns of genes from supplementary tables. Genes are given as human symbols even where the study used another organism, and not in the table's order.

Column: BMB-53-500.nxml--Gene
Caption: listed above. The previously named α and δ are phosphoㄴrylated β and ξ, respectively (**Table 1**)  The isotypes of the 14-3-3 proteinsYWHABYWHAEYWHAGYWHAHYWHAQYWHAZSFN
Genes (7): SFN, YWHAB, YWHAE, YWHAG, YWHAH, YWHAQ, YWHAZ
